Gene lists read by software from the paper's tables and supplementary files (Rummagene). Names were converted to human gene symbols, whatever the organism studied; row order is not kept.

Genes (6): MT-ATP6, MT-ND4, PNPLA8, RRM2B, SURF1, TRMU
Column: 13023_2023_Article_2921.nxml--Gene_RefSeq

Genes (7): ANO5, CACNA1A, DDX3X, KIF1A, SETD5, TPP1, YARS1
Column: 13023_2023_Article_2921.nxml--Gene_transcript

Genes (50): AAAS, AARS1, AARS2, ABAT, ABCD1, ABHD12, ACAD9, ACO2, ACSL4, ACTA1, ACTB, ACTG1, ACY1, ADAR, ADK, ADRA2B, ADSL, AFF2, AFG3L2, AGRN, AGTR2, AHI1, AIMP1, ALDH5A1, ALDH7A1, ALS2, AMPD1, ANG, ANO10, ANO3, ANO5, AP1S2, AP4B1, AP4E1, AP4M1, AP4S1, AP5Z1, APOB, APTX, AR, ARFGEF2, ARHGEF6, ARHGEF9, ARID1A, ARID1B, ARL13B, ARL14EP, ARNT2, ARSA, COQ8A
Column: 13023_2023_2921_MOESM1_ESM.docx-3-GENES_1_2
Caption: protocol (Thermo Fisher Scientific, USA). Oligonucleotide sequences for PCR amplification are provided in Table **S1**  Additional file 1: Table S1. Oligonucleotide sequences for PCR amplification of mtDNA. Table S2. Oligonucleotide sequencing primers for mtDNA Sanger sequencing. Table S3. A list of 751 targeted genes associated with mitochondrial and other neuromuscular disorders tested using targeted gene next generation sequencing technology (Ion AmpliSeq™ Neurological Research Panel). MD-associated genes (99) are bolded

Genes (49): ARX, ASCC3, ASCL1, ASPM, ATCAY, ATL1, ATN1, ATP13A2, ATP1A2, ATP1A3, ATP2A1, ATP2B3, ATP5F1E, ATP6AP2, ATP7A, ATPAF2, ATR, ATRX, ATXN1, ATXN10, ATXN2, ATXN3, ATXN7, AUTS2, B3GALNT2, BAG3, BCS1L, BDNF, BIN1, BRAT1, BRWD3, BSCL2, BUB1B, C12orf57, C19orf12, C9orf72, CA8, CACNA1A, CACNA1G, CACNB4, CACNG2, CAMTA1, CAPN10, CAPN3, CASK, CASP2, CPLANE1, KNL1, MTRFR
Column: 13023_2023_2921_MOESM1_ESM.docx-3-GENES_1_2_1

Genes (50): CAV3, CC2D1A, CCDC78, CCDC88C, CCNA2, CCT5, CDC6, CDH15, CDK5RAP2, CDKL5, CDON, CEP135, CEP152, CEP41, CEP57, CEP63, CFL2, CHAT, CHKB, CHMP1A, CHMP2B, CHRNA1, CHRNA2, CHRNA4, CHRNB1, CHRNB2, CHRND, CHRNE, CHRNG, CLCN1, CLCN2, CLN3, CLN5, CLN6, CLN8, CNBP, CNKSR1, CNTN1, CNTNAP2, COA5, COG6, COL4A2, COL6A1, COL6A2, COL6A3, COLQ, CPAP, CYP27A1, CYP2U1, CYP7B1
Column: 13023_2023_2921_MOESM1_ESM.docx-3-GENES_1_2_2

Genes (49): COQ2, COQ5, COQ6, COX10, COX14, COX15, COX6B1, CP, CPA6, CRADD, CRBN, CRYAB, CSF1R, CSNK1D, CSTB, CTNNB1, CTSD, CUL4B, DAG1, DARS2, DCC, DCTN1, DCX, DDHD1, DDHD2, DES, DHTKD1, DIP2B, DIS3L2, DLG3, DMD, DMPK, DNA2, DNAJB2, DNAJB6, DNAJC5, DNM2, DNMT1, DOK7, DPAGT1, DPM2, DPYD, DRD2, DRD4, DRD5, DST, DYNC1H1, DYRK1A, DYSF
Column: 13023_2023_2921_MOESM1_ESM.docx-3-GENES_1_2_3

Genes (50): EARS2, EEF1B2, EFHC1, EGR2, EIF2B1, EIF2B2, EIF2B3, EIF2B4, EIF2B5, EIF4G1, ELP2, EMD, EMX2, ENTPD1, EPB41L1, EPM2A, ERBB3, ERLIN2, EXOSC3, FA2H, FARS2, FASN, FASTKD2, FBXO7, FGD1, FGD4, FGF14, FHL1, FIG4, FKRP, FKTN, FLNA, FLNC, FLVCR2, FMR1, FOLR1, FOXG1, FOXP1, FOXP2, FOXRED1, FRY, FTL, FTSJ1, FUS, FUZ, FXN, GABRA1, GABRB3, HYCC1, RETREG1
Column: 13023_2023_2921_MOESM1_ESM.docx-3-GENES_1_2_4

Genes (49): ADGRG1, ADGRV1, GABRD, GABRG2, GAD1, GALC, GAMT, GAN, GATAD2B, GATM, GBA2, GDAP1, GDI1, GFAP, GFER, GFPT1, GIGYF2, GJB1, GJC2, GLI2, GLRA1, GLRB, GNAL, GNB4, GNE, GON4L, GOSR2, GPHN, GRIA3, GRIK2, GRIN1, GRIN2A, GRIN2B, GRM1, GRN, H3-4, H4C2, HCFC1, HDAC1, HDAC4, HEPACAM, HEXA, HINT1, HK1, HOXB1, HOXD10, HSD17B10, HYLS1, POMGNT2
Column: 13023_2023_2921_MOESM1_ESM.docx-3-GENES_1_2_5

Genes (50): CRPPA, ELP1, HSD17B4, HSPB1, HSPB3, HSPB8, HSPD1, HTRA2, HTT, HUWE1, IAPP, IER3IP1, IGBP1, IGHMBP2, IL1RAPL1, INF2, INPP4A, INPP5E, IQSEC2, ISCU, ITGA7, ITM2B, ITPR1, JPH3, KANK1, KARS1, KBTBD13, KCNA1, KCNC3, KCNJ10, KCNMA1, KCNQ2, KCNQ3, KCNT1, KCTD7, KDM5A, KDM5C, KDM6B, KIF1A, KIF1B, KIF5A, KIF7, KIRREL3, L1CAM, LAMA1, LAMA2, LAMB1, LAMC3, WASHC5, YARS1
Column: 13023_2023_2921_MOESM1_ESM.docx-3-GENES_1_2_6

Genes (50): LARGE1, LDB3, LGI1, LINS1, LITAF, LMNA, LMNB1, LRPPRC, LRRK2, LRSAM1, MAGT1, MAN1B1, MAOA, MAPK10, MAPT, MATR3, MBD5, MCPH1, MECP2, MED12, MED13L, MED17, MED23, MED25, MEF2C, MEGF10, MFF, MFSD8, MLC1, MMD2, MOG, MPC1, MPDZ, MPP3, MPZ, MR1, MRE11, MRI1, MRPL3, MSTN, MTFMT, MTM1, MTMR2, MYBPC1, MYF6, MYH2, MYH3, MYH7, MYH8, MYOT
Column: 13023_2023_2921_MOESM1_ESM.docx-3-GENES_1_2_7

Genes (50): MTPAP, MUSK, NAGA, NBN, NDE1, NDRG1, NDST1, NDUFA1, NDUFA10, NDUFA11, NDUFA12, NDUFA2, NDUFA7, NDUFA9, NDUFAB1, NDUFAF1, NDUFAF2, NDUFAF3, NDUFAF4, NDUFAF5, NDUFAF6, NDUFB3, NDUFS1, NDUFS2, NDUFS3, NDUFS4, NDUFS5, NDUFS6, NDUFS7, NDUFS8, NDUFV1, NDUFV2, NEB, NEFL, NFU1, NGF, NHEJ1, NHLRC1, NIN, NIPA1, NKX2-1, NLGN3, NLGN4X, NOL3, NOP56, NPC1, NPC2, NRXN1, NTRK1, NUBPL
Column: 13023_2023_2921_MOESM1_ESM.docx-3-GENES_1_2_8

Genes (38): NUP62, OCLN, OCRL, OPHN1, OPTN, ORC1, ORC6, PABPN1, PACS1, PAFAH1B1, PAK3, PANK2, PARK7, PARP1, PC, PCDH19, PDGFRB, PDHA1, PDHB, PDHX, PDSS2, PDX1, PDYN, PECR, PEX1, PEX12, PEX14, PEX16, PEX2, PEX26, PEX3, PEX5, PEX6, PFN1, PHC1, PHF8, PHGDH, PRKN
Column: 13023_2023_2921_MOESM1_ESM.docx-4-GENES_2_2

Genes (38): PHOX2B, PHYH, PIGN, PIK3R2, PIK3R5, PINK1, PIP5K1C, PLA2G6, PLCB1, PLEC, PLEKHG5, PLP1, PMM2, PMP22, PNKD, PNKP, PNPLA2, PNPLA6, PNPO, POLG, POLR3A, POLR3B, POMGNT1, POMT1, POMT2, PPP2R2B, PPT1, PQBP1, PRICKLE1, PRICKLE2, PRKCG, PRKRA, PRMT9, PRNP, PRPS1, PRRT2, PRSS12, PRX
Column: 13023_2023_2921_MOESM1_ESM.docx-4-GENES_2_2_1

Genes (37): PSAP, PSEN1, PSEN2, PTCH1, PTEN, RAB18, RAB39B, RAB7A, RABL6, RAD50, RAI1, RALGDS, RAPSN, RARS2, RBBP8, REEP1, RELN, RGS7, RMND1, RNASEH2A, RNASEH2B, RNASEH2C, RNASET2, RNF170, ROGDI, RPGRIP1L, RPS6KA3, RRM2B, RTN2, RTTN, RYR1, SACS, SAMHD1, SBF2, SC5D, SCAPER, SCARB2
Column: 13023_2023_2921_MOESM1_ESM.docx-4-GENES_2_2_2

Genes (38): SCN1A, SCN1B, SCN2A, SCN4A, SCN8A, SCN9A, SCO1, SCO2, SDHA, SDHAF1, SELENON, SEPSECS, SEPTIN9, SERPINI1, SETX, SGCA, SGCB, SGCD, SGCE, SGCG, SH3TC2, SHANK2, SHANK3, SHH, SHROOM4, SIGMAR1, SIL1, SIX3, SLC12A6, SLC1A3, SLC20A2, SLC25A19, SYN1, SYNE1, SYNE2, SYNGAP1, SYP, SYT14
Column: 13023_2023_2921_MOESM1_ESM.docx-4-GENES_2_2_3

Genes (38): SLC25A22, SLC2A1, SLC30A10, SLC31A1, SLC33A1, SLC35A2, SLC52A2, SLC52A3, SLC5A7, SLC6A3, SLC6A5, SLC6A8, SLC9A6, SLITRK1, SMARCA2, SMARCA4, SMARCB1, SMCHD1, SMN1, SMS, SNAP29, SNCA, SNCB, SNIP1, SOBP, SOD1, SPART, SPAST, SPG11, SPG21, SPG7, SPR, SPTAN1, SPTBN2, SPTLC1, SPTLC2, SRPX2, ST3GAL3
Column: 13023_2023_2921_MOESM1_ESM.docx-4-GENES_2_2_4

Genes (38): CRIPTO, RXYLT1, ST3GAL5, STAMBP, STIL, STIM1, STRADA, STXBP1, SUCLG1, SUOX, SURF1, TACO1, TAF1, TAF2, TARDBP, TBC1D24, TBP, TCAP, TCTN1, TDP1, TECPR2, TECR, TFG, TGIF1, TGM6, TH, THAP1, TIA1, TK2, TMEM135, TMEM138, TMEM216, TMEM237, TMEM67, TMEM70, TNNI2, TYMP, TYROBP
Column: 13023_2023_2921_MOESM1_ESM.docx-4-GENES_2_2_5

Genes (38): TNNT1, TNNT3, TOR1A, TPK1, TPM2, TPM3, TPP1, TRAPPC9, TREM2, TREX1, TRIM32, TRMT1, TRPA1, TRPV4, TSC1, TSC2, TSEN2, TSEN34, TSEN54, TSFM, TSPAN7, TTBK2, TTC19, TTI2, TTN, TTPA, TUBA1A, TUBA8, TUBB2B, TUBB3, TUBB4A, TUBGCP6, TUFM, TUSC3, UBA1, UBE2A, UBE3A, UBQLN2
Column: 13023_2023_2921_MOESM1_ESM.docx-4-GENES_2_2_6

Genes (36): UBR7, UPF3B, UQCRB, UQCRC2, UQCRQ, UROC1, VANGL1, VAPB, VCP, VLDLR, VMA21, VPS13A, VPS33B, VPS35, VPS37A, VRK1, WDR45, WDR45B, WDR62, WDR81, WNK1, ZBTB40, ZCCHC8, ZDHHC15, ZDHHC9, ZEB2, ZFYVE26, ZFYVE27, ZIC2, ZNF335, ZNF41, ZNF526, ZNF592, ZNF674, ZNF711, ZNF81
Column: 13023_2023_2921_MOESM1_ESM.docx-4-GENES_2_2_7

Paper: PMC10544509
